Paper: PMC12713426
Gene lists read by software from the paper's tables and supplementary files (Rummagene). Names were converted to human gene symbols, whatever the organism studied; row order is not kept.

Column: ao5c06047_si_001.pdf-0-Gene
Genes (14): ADK, AKR1C2, AKT1, BCHE, CA2, CTSK, DHFR, F10, FDPS, IMPDH2, MAPK14, METAP2, NOS2, PTK2
